Source: Rummagene, which extracts columns of genes from supplementary tables. Genes are given as human symbols even where the study used another organism, and not in the table's order.

Genes (5): ABCB1, ABCC1, CYP2C19, RAP2A, STAT3
Column: ijms-24-01891.nxml--Literature_Targets
Caption: Age, sex, drug consumption (alcohol/tobacco/illegal), and current pharmacological treatment were recorded for each patient (**Table 3**)  Summary of the samples included in this studyPMRMNRCTotal

Paper: PMC9916039
